Paper: PMC7915076
Gene lists read by software from the paper's tables and supplementary files (Rummagene). Names were converted to human gene symbols, whatever the organism studied; row order is not kept.

Column: biomolecules-11-00247.nxml--Component_of_E3_Ligase
Caption: the roles of DUBs in prostate cancer have been recently reviewed [129], here, in **Table 3**  Ubiquitin E3 ligases, their target proteins, and processes they influence in prostate cancer. Signaling pathways regulated by deubiquitinases in prostate cancer have been recently reviewed [129], as well as the roles of the SPOP protein [130,131], substrate adaptor of a CRL3 that is frequently mutated in prostate cancerRING typeAMFRAPC/CBIRC6BMI1CAND1c-CBLCOP1CRL4/Cdt2CUL3CUL4ACUL4BFBXL2FBXL4FBXL7FBXO45FBXW7FBW7KLHL20MARCH5MDM2MYCBP2MYLIPPIRH2pVHLRNF2RNF6RNF7RNF11RNF20 and RNF40RNF41RNF126SIAH2SKP2SOCS2TOPORSTRAF4TRAF6TRIM11TRIM16TRIM25β-TrCPUHRF1RBR typePRKNU-box typeCHIPUBE4AHECT typeEDDE6APHACE1HECTD4HUWE1ITCH/AIP4Nedd4SMURF1WWP1WWP2
Genes (46): AMFR, BIRC6, BMI1, CAND1, COP1, CUL3, CUL4A, CUL4B, FBXL2, FBXL4, FBXL7, FBXO45, FBXW7, HACE1, HECTD4, HUWE1, KLHL20, MARCHF5, MDM2, MYCBP2, MYLIP, PRKN, RCHY1, RNF11, RNF126, RNF2, RNF41, RNF6, RNF7, SIAH2, SKP2, SMURF1, SOCS2, STUB1, TOPORS, TRAF4, TRAF6, TRIM11, TRIM16, TRIM25, UBE4A, UBR5, UHRF1, VHL, WWP1, WWP2
